Paper: PMC9719506
Source: Rummagene, which extracts columns of genes from supplementary tables. Genes are given as human symbols even where the study used another organism, and not in the table's order.

Column: 41420_2022_1259_MOESM3_ESM.docx-0-DNA_targeted_capture_sequencing_panel_of_483_genes
Caption: addressing chromosomal copy number variation (Fig. 2A), critical gene amplification (including ERBB2, Supplementary Fig. **S3**)  Supplementary Figures & Tables
Genes (91): ABCB1, ABCC1, ABCC2, ABCC4, ABCC6, ABCG2, ABL1, ACVR1B, AKT1, AKT2, AKT3, ALK, AMER1, APC, AR, ARAF, ARFRP1, ARID1A, ARID1B, ARID2, ASXL1, ATIC, ATM, ATP7A, ATR, ATRX, AURKA, AURKB, AXIN1, AXL, B2M, BAIAP3, BAP1, BARD1, BCL2, BCL6, BCOR, BCORL1, BCR, BIRC5, BLK, BLM, BRAF, BRCA1, BRCA2, BRIP1, BTK, C8orf34, CAMK2G, CAMKK2, CARD11, CASP8, CBFB, CBL, CBR1, CBR3, CCND1, CCND2, CCND3, CCNE1, CCR4, CD19, CD22, CD274, CD33, CD38, CD52, CD74, CD79B, CDA, CDC73, CDH1, CDK1, CDK12, CDK2, CDK4, CDK5, CDK6, CDK7, CDK8, CDK9, CDKN1B, CDKN2A, CDKN2B, CDKN2C, CEBPA, CHEK1, CHEK2, CHST3, EMSY, POLR1G

Column: 41420_2022_1259_MOESM3_ESM.docx-0-DNA_targeted_capture_sequencing_panel_of_483_genes_1
Caption: addressing chromosomal copy number variation (Fig. 2A), critical gene amplification (including ERBB2, Supplementary Fig. **S3**)  Supplementary Figures & Tables
Genes (94): CIC, COMT, CREBBP, CRKL, CRLF2, CSF1R, CSK, CSNK1A1, CTCF, CTLA4, CTNNA1, CTNNB1, CYBA, CYLD, CYP19A1, CYP1A1, CYP1A2, CYP1B1, CYP2A6, CYP2B6, CYP2C19, CYP2C8, CYP2C9, CYP2D6, CYP2E1, CYP3A4, CYP3A5, CYP4B1, DAXX, DDR1, DDR2, DNMT1, DNMT3A, DOT1L, DPYD, DSCAM, E2F1, EGF, EGFL7, EGFR, EGR1, EMC8, EML4, ENOSF1, EP300, EPHA2, EPHA3, EPHA4, EPHA5, EPHA7, EPHA8, EPHB1, EPHB2, EPHB3, EPHX1, ERBB3, ERBB4, ERCC1, ERCC2, ERG, ETV1, ETV4, ETV5, ETV6, EWSR1, EZH2, FANCA, FANCC, FANCD2, FANCE, FANCF, FANCG, FANCL, FBXW7, FCGR3A, FGF10, FGF14, FGF19, FGF23, FGF3, FGF4, FGF6, FGFR1, FGFR2, FGFR3, FGFR4, FGR, FKBP1A, FLT1, FLT3, FLT4, FOXL2, FRK, TENT5C

Column: 41420_2022_1259_MOESM3_ESM.docx-0-DNA_targeted_capture_sequencing_panel_of_483_genes_2
Caption: addressing chromosomal copy number variation (Fig. 2A), critical gene amplification (including ERBB2, Supplementary Fig. **S3**)  Supplementary Figures & Tables
Genes (89): ADGRA2, FUBP1, FYN, FZD7, GALNT14, GATA1, GATA2, GATA3, GCK, GID4, GINS2, GNA11, GNA13, GNAQ, GNAS, GPC3, GRIN2A, GSK3B, GSTM1, GSTM3, GSTP1, GSTT1, H3-3A, H3C2, HCK, HGF, HNF1A, HRAS, HSP90AA1, IDH1, IDH2, IGF1, IGF2, IGF2R, IKBKB, IKBKE, IKZF1, IL7R, INHBA, IRF4, IRS2, ITK, JAK1, JAK2, JAK3, JUN, KAT6A, KDM5A, KDM5C, KDM6A, KEAP1, KIT, KLC3, KLHL6, KRAS, LCK, LIMK1, LMO1, LRP1B, LRP2, LYN, MAP2K1, MAP2K2, MAP2K4, MAP3K1, MAP4K4, MAP4K5, MAPK1, MAPK10, MAPK14, MAPK8, MAPK9, MAPKAPK2, MARK1, MCL1, MDM2, MDM4, MED12, MEF2B, MEN1, MERTK, MET, MITF, MKNK2, MLH1, MPL, MRE11, MS4A1, MSH2

Column: 41420_2022_1259_MOESM3_ESM.docx-0-DNA_targeted_capture_sequencing_panel_of_483_genes_3
Caption: addressing chromosomal copy number variation (Fig. 2A), critical gene amplification (including ERBB2, Supplementary Fig. **S3**)  Supplementary Figures & Tables
Genes (91): MSH6, MTDH, MTHFR, MTOR, MTRR, MUTYH, MYC, MYCL, MYCN, MYD88, NAT1, NAT2, NCAM1, NCF4, NCOA3, NCOR1, NEK11, NF1, NF2, NFE2L2, NFKBIA, NKX2-1, NOS3, NOTCH1, NOTCH2, NPM1, NQO1, NRAS, NTRK1, NTRK2, NTRK3, NUP93, PAK1, PAK3, PALB2, PARP1, PARP2, PAX5, PBRM1, PDCD1, PDGFRA, PDGFRB, PDK1, PHF6, PHKA2, PIGF, PIK3CA, PIK3CB, PIK3CG, PIK3R1, PIK3R2, PLK1, PPARD, PPP1R13L, PPP2R1A, PRDM1, PRDX4, PRKAA1, PRKAR1A, PRKCA, PRKCB, PRKDC, PTCH1, PTEN, PTK2, PTPN11, PTPRD, RAC2, RAD50, RAD51, RAF1, RARA, RB1, RET, RICTOR, RMDN2, RNF43, ROCK1, ROS1, RPL13, RPS6KB1, RPTOR, RRM1, RUNX1, SDHA, SDHAF1, SDHAF2, SDHB, SDHC, SDHD, SETD2

Column: 41420_2022_1259_MOESM3_ESM.docx-0-DNA_targeted_capture_sequencing_panel_of_483_genes_4
Caption: addressing chromosomal copy number variation (Fig. 2A), critical gene amplification (including ERBB2, Supplementary Fig. **S3**)  Supplementary Figures & Tables
Genes (92): CCN6, SF3B1, SGK1, SHH, SIK1, SKP2, SLC10A2, SLC15A2, SLC22A1, SLC22A16, SLC22A2, SLC22A6, SLCO1B1, SLCO1B3, SMAD2, SMAD4, SMARCA4, SMARCB1, SMO, SOCS1, SOD2, SOX10, SOX2, SOX9, SPEN, SPG7, SPOP, SRC, SRD5A2, SRMS, STAG2, STAT1, STAT2, STAT3, STAT4, STAT5A, STAT5B, STAT6, STEAP1, STK11, STK3, STK4, SUFU, SULT1A1, SULT1A2, SULT1C4, SYK, TCF7L1, TCF7L2, TEK, TET2, TGFBR1, TGFBR2, TK1, TMPRSS2, TNF, TNFAIP3, TNFRSF14, TNFRSF8, TNFSF11, TNFSF13B, TOP1, TP53, TPMT, TPX2, TSC1, TSC2, TSHR, TYRO3, U2AF1, UBE2I, UGT1A1, UGT1A9, UGT2B15, UGT2B17, UGT2B7, UMPS, VEGFA, VEGFB, VHL, WEE1, WNK3, WT1, XPC, XPO1, XRCC1, XRCC4, YES1, ZAP70, ZC3HAV1, ZNF217, ZNF703
